Paper: PMC12152130
Gene lists read by software from the paper's tables and supplementary files (Rummagene). Names were converted to human gene symbols, whatever the organism studied; row order is not kept.

Column: 41420_2025_Article_2553.nxml-Table_1-Gene
Genes (10): MTF1, GLS, LIAS, DLD, GCSH, DBT, FDX1, DLAT, PDHA1, CDKN2A
